Gene lists read by software from the paper's tables and supplementary files (Rummagene). Names were converted to human gene symbols, whatever the organism studied; row order is not kept.

Genes (5): BRD2, CD4, PLOD1, POMC, SLC25A5
Column: mi-04-05-00173.nxml-Table_I-Parameter

Paper: PMC11240856
